Source: Rummagene, which extracts columns of genes from supplementary tables. Genes are given as human symbols even where the study used another organism, and not in the table's order.

Genes (31): DIAPH3, MXD3, CENPH, PCNA, CKAP2, UBE2C, AURKB, CKS2, CDK2, NCAPG, AURKA, SOX9, RFC1, CDT1, GATA6, RFC4, CCNA2, CCNB2, KNTC1, STMN1, TYMS, CENPE, ASPM, RFC3, RFC5, CHEK2, SKA1, ESPL1, CDK1, PRC1, BIRC5
Column: v1.xml-Table_10-Symbol

Genes (38): CAPN1, TGFB1I1, PPP1R11, WASF2, GSK3A, ARHGAP1, PLCD1, TESK1, PRKACA, ITPR1, ACTC1, MAP2K2, MAPK3, RRAS, PLCB2, PRKCD, CFL1, ACTN1, ACTR2, CAMK2G, ACTG2, ITGA8, PIK3CD, MKNK2, MYLK, MYL9, ACTA2, RHOG, ACTN3, VASP, FLNA, TLN1, ITGA5, FNBP1, ZYX, MKNK1, PRKAG2, RHOB
Column: v1.xml-Table_11-Symbol

Paper: PMC3785013
